Paper: PMC9039695
Source: Rummagene, which extracts columns of genes from supplementary tables. Genes are given as human symbols even where the study used another organism, and not in the table's order.

Column: main.nxml--Gene; mmc2.xlsx-S5-gene_name; mmc2.xlsx-S7-gene
Caption: the interview among all women (burden tested as a case-control trait with logistic regression) (**Table 1**)  Results for nine variant sets significantly associated with menopause timingCHEK2linearlogisticDCLRE1ATOP3AHELBCLPBRAD54LHROB
Genes (7): CHEK2, CLPB, DCLRE1A, HELB, HROB, RAD54L, TOP3A

Column: mmc2.xlsx-S9-gene
Caption: Data S1. Tables S1–S16
Genes (9): FAAH, LRRC41, LURAP1, MAST2, NSUN4, PIK3R3, POMGNT1, RAD54L, UQCRH
